Paper: PMC4055088
Source: Rummagene, which extracts columns of genes from supplementary tables. Genes are given as human symbols even where the study used another organism, and not in the table's order.

Column: v1.xml-Table_2-Gene_s_nearby
Genes (8): AFG2A, CHN2, CSMD1, DDO, FHL2, MEGF11, MGMT, PLA2G6
